Paper: PMC3459805
Gene lists read by software from the paper's tables and supplementary files (Rummagene). Names were converted to human gene symbols, whatever the organism studied; row order is not kept.

Column: 1475-2875-11-281-S2.xls-Sheet1-Unnamed_2
Caption: the genetic analysis a total of 170 SNPs in 62 genes were genotyped ( **Additional File 2 SNPs**)  Additional file 2Tested Single Nucleotide Polymorphisms (SNPs) and their relevant details. (XLS 48 kb)  Click here for file
Genes (58): ABO, ACKR1, ADCY9, ADGRE1, ADORA2B, C6, CD36, CD40LG, CFTR, CR1, CSF2, CXCL8, DERL3, FCER1A, FCER2, G6PD, GBP7, GNAS, HBB, HP, ICAM1, IFNG, IFNGR1, IL10, IL12B, IL13, IL17RD, IL17RE, IL1A, IL1B, IL20RA, IL22, IL3, IL4, IL4R, IL5, IL7R, IRF1, LTA, MS4A2, NOD1, NOS2, P4HA2, PDLIM4, RAD50, RTN3, SLC22A4, SLC22A5, SLC44A4, SPTB, STAT6, TLR1, TLR4, TLR6, TLR9, TNF, TRIM5, TSLP

Column: 1475-2875-11-281.nxml--Chromosome_Position
Caption: data was analysed against the categorical classification of antibody data using a cut-off of **5**  Function and details of identification of the significant SNPs associated with high levels of each anti-malarial antibody levels and total IgE levelsCSF2TAGRAD50GBP7CTLR4FCGR2aDERL3
Genes (13): ADCY9, C6, CSF2, HBB, ICAM1, IL10, IL13, IL22, IL4, P4HA2, SLC22A4, SLC44A4, TRIM5

Column: 1475-2875-11-281.nxml--Gene
Genes (6): CSF2, DERL3, GBP7, RAD50, TBXT, TLR4
